Paper: PMC9732462
Gene lists read by software from the paper's tables and supplementary files (Rummagene). Names were converted to human gene symbols, whatever the organism studied; row order is not kept.

Column: TRC2-8-e12368-s002.docx-0-Gene
Caption: Supporting Information  Click here for additional data file
Genes (90): NQO1, RELA, PLCG2, LSR, TNFSF12, BCL2L1, EP300, MYORG, NFKBIA, PRKAR2A, GBA1, ATG7, TCL1A, MERTK, DAPK1, COL6A3, EGFR, PCNA, LTB, ITGAV, KCND1, MSH2, H1-3, HDAC4, RAB7A, KDM1B, KLRD1, XCL1, CYP27A1, CLN3, CD86, TRADD, SPHK1, OSGIN1, IGF1R, AXL, IFIH1, TLR4, NGFR, TIMELESS, STAT1, ZNF367, BIRC5, PRDX1, CSF1R, IRF6, HCAR2, ENPP6, DNA2, E2F1, BRAF, CD3G, AKT2, KDM4B, FYN, IRAK1, SMARCD1, IGF2R, CST7, EED, KCNJ10, IKBKE, CD36, LGMN, SESN1, PRKAR1A, LAG3, NFKB1, AMBRA1, FBLN5, CREBBP, KDM5B, SMC1A, CASP8, BBC3, TGM1, SLC10A6, MEF2C, HDAC2, PRKACA, KDM1A, RAC1, SETDB1, SLC17A6, CD6, XRCC6, IL1RAP, CLCF1, CASS4, UNG

Column: TRC2-8-e12368-s002.docx-1-Unnamed_1
Caption: Supporting Information  Click here for additional data file
Genes (11): CCL2, IL6, CXCL8, CRP, IL15, IL7, VEGFA, IL5, IL4, IL13, IL16
